Source: Rummagene, which extracts columns of genes from supplementary tables. Genes are given as human symbols even where the study used another organism, and not in the table's order.

Genes (327): LBH, ARHGEF2, PTPRD, SEMA3G, LY86, NR4A1, HECA, TXNIP, ETV5, ASAP2, TIMP3, CORO1A, DOK5, PPME1, TFCP2, OLFML3, HSD11B1, HLA-DRA, ARL4D, PSMB6, COG4, ROBO3, RHOBTB1, UGT8, STARD7, STAB1, RECQL4, CTCF, INF2, CHN2, NDEL1, SDC4, RABEPK, MRPL46, IGF1, AHCTF1, MCOLN1, ITPA, CCND1, CD74, LAGE3, TERF2IP, RNH1, SALL1, PCMT1, MSL2, GREM1, DOCK10, SLC38A2, C3, RAB15, RFTN1, DUSP7, KLK6, NR4A2, CADM4, CDC25B, USE1, ARMCX3, TUBB6, PTPRJ, CTNNAL1, GNG12, APOLD1, PDIA6, UBA7, MT2A, IVNS1ABP, METTL3, IRF8, TIMM10B, MT1M, CLDN15, DZIP1, MRPL48, GFPT2, BAG3, WWC2, DNAJB5, NUBP1, FA2H, C2CD2, PCBP3, MT1G, HDAC5, MAD2L1BP, VGF, ZNF444, H2AJ, PIH1D1, CPLX2, DOCK4, MICAL1, STK17B, PRDM10, NABP2, PNOC, NPY1R, FOLH1, ST18, MKKS, SLC2A1, CPEB1, ETV1, MALT1, KCNS3, ANGPTL4, SST, CD200, PLS3, PDK4, TREM2, FCER1G, ABCG2, CX3CL1, NNAT, CD9, RGL2, HR, PTER, VLDLR, SRSF2, TMEM151B, HILPDA, FCGBP, NEUROD6, HSPBP1, PVALB, MRPL9, TIPARP, AMIGO2, ITGB4, MAP2K3, SPOCK3, ZNF692, DEPTOR, MCRS1, GLIPR1, APOC1, SLC25A5, CXCR4, STOML2, JTB, HLA-DMB, OVGP1, SLC12A8, NPTX2, SORL1, MAFF, KAT5, GOT1, IER2, IGFBP3, ANK1, ACOT7, H1-2, AIF1, PLIN3, FLRT1, NINJ2, FOLR2, CACNB1, HLA-DPB1, CRHBP, BAZ1A, ACAT2, R3HDM2, PLEK, KPTN, HSPA1A, HLA-DPA1, MCM6, SUMO3, WSB1, PDIA4, SLC25A3, CSF1R, FKBP5, FMNL1, MUS81, TF, UBTF, ELK1, CRH, HIF3A, NACAD, SKIC2, CLCN4, AIMP2, MT1X, PROM1, ARG2, DDX3Y, NDN, PAF1, DUSP6, ITGAX, SPAG7, COPS4, CTBS, RELN, ALDH1L1, MED28, TUBA1A, FBXO9, CHSY1, CXCL12, COPS7A, ABCA8, ARPC1B, CD53, CD34, CYBB, GAD1, PTPRE, ITGB1BP1, HTATIP2, KCNV1, TMEM63A, ARHGDIB, LPAR6, RMND5B, SLC6A9, CA2, ITGB2, HDAC9, SPRY4, TYMS, RNASE1, MT1F, UBL4A, EIF4G2, KCNF1, RBMX2, ST6GAL1, ARC, BID, ENPP2, CPSF1, LAPTM5, IRAK1, SELPLG, SRSF6, GRAMD1C, GMNN, MID1, PPAT, BDNF, FEZ1, FAM53B, PPP1R11, COX8A, WIF1, PSEN1, RPH3A, SGSM3, SDHB, PEPD, FIBP, THBS2, RNF19B, FERMT2, PENK, ATP5F1B, EMX2, RND3, PRKAB2, BCAS1, SRSF4, ARID5A, ANKRD12, PDCD6, SMC5, SCG2, MPP3, HMGB2, GPR37, EGR1, KCNK1, PRKAR1A, HAX1, APBB1IP, ZNF430, KDM5D, EGR3, SYNDIG1, LSM7, GRIP2, DUSP4, IL17RB, BACH2, ZNF516, TYROBP, YBX3, SPON2, CX3CR1, ABCF1, APEH, DDX23, TARS1, EXOSC5, WFS1, TAC1, PDE4B, LIPA, EDN1, LMTK1, TBL1XR1, CCT7, SEMA4C, IGFBP6, INPP5D, SLC36A1, RCL1, CLTC, TRIB2, AGRN, CRISPLD2, DRC11, FOS, MKRN1, RGS10, GPR6, GPNMB, OSBPL3, CITED2, PCSK1
Column: Table_1.xlsx-TableS1_any_region_sig_genes-SYMBOL
Caption: genes (FDR < 0.05) under both algorithms of HSr hypothesis (rOP, REM) were reported. **Supplementary Tables S1**  Click here for additional data file

Genes (201): EDN1, ST6GAL1, PAQR3, RGCC, SLC1A3, TIMP3, NPY1R, HMGN5, HMGCS1, MID1, IL17RB, TRAPPC2, CD74, CRABP2, EMX2, PJA1, IARS1, ARL4D, IVNS1ABP, SPATA2L, HSPBP1, CLDN10, RABGGTA, NR4A2, BTG3, APOLD1, NPTX2, TUBB6, PON2, GPR37, DNMT1, AIMP2, CX3CR1, ELK1, HSDL2, DZIP1, ABCA8, RNF19B, TXNIP, LPIN1, SST, INF2, MAP2K4, LRP8, ANP32E, MAEA, PPID, PRR5, FUCA1, KRABD4, CDC25B, MAD2L1BP, WFS1, ETV5, PNOC, PTGS1, MT1M, OLFML3, H1-2, AP4M1, HAS1, HLA-DRA, MKNK1, PBXIP1, RFTN1, CCT7, HIF3A, RNH1, FGFR3, ZNF85, CSF1R, PAFAH1B1, PLCL2, CA2, CYFIP1, NEUROD6, CRH, ADORA2B, HEBP2, MCAT, HEPH, PEX6, C3, GRAMD1C, FKBP5, ID4, RELN, SDC4, LBH, NETO2, CYP26B1, NACAD, SHROOM2, PTPRE, IRAK1, FOLH1, CHN2, PLS3, SLC25A20, ABCF1, DNAJA1, HMGB2, DCLK1, TUBA1A, SLC38A2, MT2A, CACNB1, FA2H, CALCOCO2, PRMT5, UGT8, TCP11L1, DUSP6, DTX4, OVGP1, BTG1, A2M, HOMER1, MT1F, FGF2, PRKAB2, NPM1, TIMM10B, MAP2K3, ARHGEF2, NUAK1, SLC36A1, DUSP4, TAGLN, DHCR24, SDS, TYROBP, SEMA3G, ALDH1L1, ENPP2, WIF1, APEH, GNAI1, KAT5, MAOA, RMND5B, PAF1, FAM107A, PSMB6, NDUFS2, PARVA, TMEM151B, KAZN, CLCN4, ABCG2, CORO1A, RPS6KA3, KCNK1, TMT1A, EIF4G2, MAPKAPK5, TUBB3, NR2E1, PDIA6, NPY, C2CD2, COL16A1, CHORDC1, SPRY4, MLYCD, MT1X, MT1G, RAB31, PPP1R3C, BACE2, GPNMB, PAX6, GNG12, ASAP2, CRHBP, IGFBP3, PSME3, SDC2, GNB5, METAP1, ALDH6A1, THBS4, MBD3, PRODH, TRIB2, LAPTM5, TMEM47, HLA-DPA1, RND3, ANGPTL4, ACAT2, PDE4B, ATXN1, CITED2, PRKAR1A, LGALS3, FEZ1, ACSBG1, CTNNAL1, HSPA8, PAMR1
Column: Table_1.xlsx-TableS2_PFC_sig_genes-Symbol
Caption: genes (FDR < 0.05) under both algorithms of HSr hypothesis (rOP, REM) were reported. **Supplementary Tables S1**  Click here for additional data file

Genes (49): NID2, CPLX2, KCNJ10, SPNS2, GALNT7, RFTN2, ETNK2, ITGAX, ZHX2, CLDN15, SLC2A3, ITIH4, LAMP2, GPR155, NAA40, CD9, SNTA1, UGT8, PHLPP1, SLC44A1, NT5E, TJP2, PACSIN3, CYGB, PRKCD, CREG2, MAP6D1, STXBP5L, SH3RF2, COQ9, CAT, ITGB5, GOLGA7, PGM2L1, CAPN3, DIPK1C, NUDT11, IQCK, EIF2D, ACSS1, SEC31B, LRRC8D, PCLO, SPRED1, CUTC, NELL2, NPC1, SEMA3G, DUSP7
Column: Table_1.xlsx-TableS3_str_sig_genes-Symbol
Caption: genes (FDR < 0.05) under both algorithms of HSr hypothesis (rOP, REM) were reported. **Supplementary Tables S1**  Click here for additional data file

Genes (11): UGT8, DZIP1, FKBP5, TUFT1, WFS1, LPIN1, ALDH1L1, EVI2B, ETS2, FERMT2, DCP2
Column: Table_1.xlsx-TableS9_Seifuddin-Unnamed_0
Caption: genes (FDR < 0.05) under both algorithms of HSr hypothesis (rOP, REM) were reported. **Supplementary Tables S1**  Click here for additional data file

Paper: PMC6503737
